Source: Rummagene, which extracts columns of genes from supplementary tables. Genes are given as human symbols even where the study used another organism, and not in the table's order.

Genes (22): F7 UBA7 NDUFA2 ARHGEF15 MSH5 MAB21L3 SEMA4D CENPX C9 C6 CLIC1 CD80 TWF1 HMX1 ATP5PF ACKR2 C5 F9 F5 F8 GPANK1 C7
Column: med-2025-1225-sm.pdf-1-Sample_name; med-2025-1225-sm.pdf-1-Well_ID

Paper: PMC12273656
